Paper: PMC10652123 (part 2 of 4)
Source: Rummagene, which extracts columns of genes from supplementary tables. Genes are given as human symbols even where the study used another organism, and not in the table's order.

Column: mmc2.xlsx-S17-Unnamed_0
Caption: participant characteristics, genotype and phenotype information, quality control, and imputation can be found in **Table S1**  Tables S1–S42
Genes (362): ABHD14A ABHD14B ABLIM1 ACADVL ACAP1 ACY1 ADIPOQ ADRB1 AEBP2 AFAP1L2 AGAP2 AGFG1 AHCYL1 AHSG ALAS1 AMPD2 ANAPC5 ANKRD27 ANKRD52 APOF ARHGAP9 ARHGEF15 ARHGEF25 ARL6IP4 ASGR1 ASGR2 ATE1 ATMIN ATP5F1B BACC1 BAP1 BAZ2A BCL6 BCL6B BICRAL BLOC1S1 BMAL1 BPNT1 BTBD10 C1orf115 CAMKK2 CASP7 CCDC92 CCNO CD53 CD63 CD68 CDC5L CDH13 CDK2 CDK2AP1 CDK4 CEBPA CEBPG CHD3 CHDH CHRNB1 CKAP4 CLDN7 CLIP1 CMIP CNPY2 CNPY3 CNTROB COL4A3 COL4A4 COPB1 COQ10A COXFA4L2 CRY1 CS CSF1 CTC1 CTDNEP1 CTDSP2 CUL7 CUL9 CYP27B1 DCTN2 DDIT3 DDX55 DENND2D DENR DGKA DHX29 DHX37 DLG4 DNAJB11 DNAJC14 DNPH1 DRAM2 DTX3 DUSP7 DVL2 EIF2B1 EIF4A1 EIF4A2 EIF5A ELP5 EPRS1 ERBB3 ESM1 ESYT1 ETV5 FAR1 FETUB FGF11 FGFR2 FHIP2A FST FXR2 GABARAP GARRE1 GCSH GLS2 GLT8D1 GLYCTK GNAI3 GNL3 GNMT GOLT1B GPI GPS2 GPX8 GSTM1 GSTM3 GSTM4 GTPBP2 GYS2 GZMA GZMK HABP2 HCAR2 HCAR3 HENMT1 HERC3 HIP1R HLX HPD HRG HSBP1 HSD17B11 HSD17B2 HSD17B6 HSP90AB1 HSPB3 HTRA1 IARS2 IL17RB INHBC INHBE IPCEF1 IRS1 ITGA1 ITGA7 ITIH1 ITIH3 ITIH4 KCNJ8 KCTD11 KCTD15 KDM6B KLC4 KLHDC3 KNG1 LAMTOR5 LDHB LRATD2 LRP1 LRP3 LSM14A LYPLAL1 MAD2L1BP MANF MASP1 MBD6 MBTPS1 MCMBP MEA1 MED31 METTL1 MFF MLXIP MLYCD MMP19 MMRN1 MOCS2 MPDU1 MRPL14 MRPL2 MRPS18A MTREX MTSS1 MUSTN1 MYCT1 MYH10 MYL6 MYL6B NAB2 NABP2 NACA NCOR2 NDEL1 NDUFB9 NDUFS4 NEURL4 NFKBIE NHLRC2 NISCH NLGN2 NRAP NSMCE2 NSMCE4A NT5DC2 NUAK1 NUDT19 NUDT9 ORAI1 ORMDL2 OS9 OSGIN1 PA2G4 PAN2 PARP3 PBRM1 PCBP4 PDCD2L PDCD5 PDE3A PELO PEPD PER1 PEX39 PEX6 PHF23 PIP4K2C PITPNM2 PKD2 PLCG2 PLEKHA5 POLR1C POLR2A PPM1K PPM1M PPP2R5D PRDM4 PRKCD PRPF38B PSMA1 PSMD9 PTGES3 PTK7 PWP1 R3HDM2 RAB5B RANGRF RBM15B RBMS2 RDH16 RDH5 RECQL RHPN2 RILPL1 RILPL2 RNASEK RNF139 RNF34 RNF41 RPL26 RPL29 RPL39L RPL41 RPL7L1 RPS26 RRAS2 RRP36 RRP9 RSRC2 SARNP SAT2 SCARB1 SEMA3G SENP2 SENP3 SETD1B SHBG SHMT2 SLC13A5 SLC16A13 SLC16A4 SLC19A3 SLC22A7 SLC29A1 SLC2A4 SLC30A10 SLC35B2 SLC39A5 SLC7A10 SLC7A9 SLCO1B1 SLCO1B3 SMARCC2 SNCA SNRNP35 SNX18 SPARCL1 SPCS1 SPP1 SPRYD4 SQLE SRF ST6GAL1 STAB1 STAC3 STAT2 STAT6 STIMATE STRIP1 STXBP3 SUOX SYNE1 TACC2 TCF7L2 TEX264 TIGD2 TJAP1 TKT TMED2 TMEM120B TMEM256 TMEM41A TMEM63B TMEM65 TMEM88 TMT1B TNFSF12 TNFSF13 TNNC1 TP53 TRA2B TRAPPC1 TRIB1 TRUB1 TSFM TSPAN31 TWF2 TXNDC17 UBA2 UBC UQCC5 VAMP2 VEGFA VPS37B WDR11 WDR82 WTIP XAF1 XPO5 YIPF3 ZBTB4 ZNF302 ZNF664

Column: mmc2.xlsx-S18-Unnamed_0
Caption: participant characteristics, genotype and phenotype information, quality control, and imputation can be found in **Table S1**  Tables S1–S42
Genes (344): AADAC ABHD14A ABHD14B ABLIM1 ACADVL ACAP1 ACY1 ADIPOQ ADRB1 AEBP2 AFAP1L2 AGAP2 AGFG1 AHSG ALAS1 ANAPC5 ANKRD27 ANKRD52 APOF ARHGAP9 ARHGEF15 ARHGEF25 ARL6IP4 ASGR1 ASGR2 ATMIN ATP5F1B BACC1 BAP1 BAZ2A BCL6 BCL6B BICRAL BLOC1S1 BMAL1 BPNT1 BTBD10 C1orf115 CAMKK2 CASP7 CCDC92 CCNO CD63 CD68 CDC5L CDH13 CDK2 CDK2AP1 CDK4 CEBPA CEBPG CHD3 CHDH CHRNB1 CLDN7 CLIP1 CMIP CNPY2 CNPY3 CNTROB COL4A3 COL4A4 COPB1 COQ10A COXFA4L2 CP CS CTC1 CTDNEP1 CTDSP2 CUL7 CUL9 CYP27B1 DCTN2 DDIT3 DDX55 DENR DGKA DHX29 DHX37 DLG4 DNAJB11 DNAJC14 DNPH1 DTX3 DUSP7 DVL2 EIF2A EIF2B1 EIF4A1 EIF4A2 EIF5A ELP5 EPRS1 ERBB3 ESM1 ESYT1 ETV5 FAR1 FETUB FGF11 FHIP2A FST FXR2 GABARAP GARRE1 GCSH GLS2 GLT8D1 GLYCTK GNL3 GNMT GOLT1B GPI GPS2 GPX8 GTPBP2 GYS2 GZMA GZMK HABP2 HCAR2 HCAR3 HERC3 HIP1R HLX HPD HRG HSBP1 HSD17B11 HSD17B2 HSD17B6 HSP90AB1 HSPB3 IARS2 IL17RB INHBC INHBE IRS1 ITGA1 ITGA7 ITIH1 ITIH3 ITIH4 KCNJ8 KCTD11 KCTD15 KDM6B KLC4 KLHDC3 KNG1 LDHB LRATD2 LRP1 LRP3 LSM14A LYPLAL1 MAD2L1BP MANF MASP1 MBD6 MBTPS1 MEA1 MED31 METTL1 MFF MLXIP MLYCD MMP19 MMRN1 MOCS2 MPDU1 MRPL14 MRPL2 MRPS18A MTREX MTSS1 MUSTN1 MYH10 MYL6 MYL6B NAB2 NABP2 NACA NCOR2 NDEL1 NDUFB9 NDUFS4 NEURL4 NFKBIE NHLRC2 NISCH NLGN2 NRAP NSMCE2 NT5DC2 NUDT19 NUDT9 ORAI1 ORMDL2 OS9 OSGIN1 P2RY13 PA2G4 PAN2 PARP3 PBRM1 PCBP4 PDCD2L PDCD5 PDE3A PELO PEPD PER1 PEX39 PEX6 PFN2 PHF23 PIP4K2C PITPNM2 PKD2 PLCG2 PLEKHA5 POLR1C POLR2A PPM1K PPM1M PPP2R5D PRKCD PSMA1 PSMD9 PTGES3 PTK7 R3HDM2 RAB5B RANGRF RBM15B RBMS2 RDH16 RDH5 RECQL RHPN2 RILPL1 RILPL2 RNASEK RNF13 RNF139 RNF34 RNF41 RPL26 RPL29 RPL39L RPL41 RPL7L1 RPS26 RRAS2 RRP36 RRP9 RSRC2 SARNP SAT2 SCARB1 SEMA3G SENP2 SENP3 SERP1 SETD1B SHBG SHMT2 SIAH2 SLC13A5 SLC16A13 SLC19A3 SLC22A7 SLC29A1 SLC2A4 SLC30A10 SLC35B2 SLC39A5 SLC7A10 SLC7A9 SLCO1B1 SLCO1B3 SMARCC2 SNCA SNRNP35 SNX18 SPARCL1 SPCS1 SPP1 SPRYD4 SQLE SRF ST6GAL1 STAB1 STAC3 STAT2 STAT6 STIMATE SUOX TATDN1 TCF7L2 TEX264 TIGD2 TJAP1 TKT TM4SF1 TM4SF18 TM4SF4 TMED2 TMEM120B TMEM256 TMEM41A TMEM63B TMEM65 TMEM88 TMT1B TNFSF12 TNFSF13 TNNC1 TP53 TRA2B TRAPPC1 TRIB1 TRUB1 TSFM TSPAN31 TWF2 TXNDC17 UBA2 UBC UQCC5 VAMP2 VEGFA VPS37B WDR82 WTIP WWTR1 XAF1 XPO5 YIPF3 ZBTB4 ZNF302 ZNF664

Column: mmc2.xlsx-S21-Unnamed_1
Caption: participant characteristics, genotype and phenotype information, quality control, and imputation can be found in **Table S1**  Tables S1–S42
Genes (786): AACS AARS2 ABCB9 ABCC10 ABCC9 ABCG2 ABHD14A ABHD14B ABLIM1 ABTB3 ACADVL ACAP1 ACKR5 ACSL5 ACTR8 ACY1 ADAD2 ADIPOQ ADRB1 AEBP2 AFAP1L2 AFF1 AGAP2 AGFG1 AHCYL1 AHSG AIPL1 AKAP12 AKNAD1 ALAS1 ALDH1L2 ALOX12 ALOX12B ALOX15B ALOXE3 ALX3 AMIGO1 AMPD2 ANAPC5 ANKRD27 ANKRD52 ANXA13 APOF APPL2 ARHGAP9 ARHGEF15 ARHGEF25 ARL15 ARL6IP4 ARMS2 ASCL4 ASGR1 ASGR2 ATE1 ATMIN ATP1B2 ATP23 ATP2C2 ATP5F1B ATP5PB ATP6V0A2 ATRNL1 ATXN7L2 AURKB AVIL B3GNT4 B4GALNT1 BACC1 BAG3 BAP1 BAZ2A BCL6 BCL6B BCL7A BCO1 BICRAL BLOC1S1 BMAL1 BORCS6 BPNT1 BRI3BP BTBD10 BTBD16 BYSL C10orf120 C10orf88 C12orf43 C12orf75 C16orf46 C17orf100 C1QBP C1orf115 C1orf162 C6orf132 CACNA1D CACNA2D3 CALCA CALCB CAMKK2 CAPN11 CAPZA3 CASP7 CCDC170 CCDC186 CCDC42 CCDC62 CCDC92 CCL20 CCND3 CCNO CCSER1 CD53 CD63 CD68 CDC20B CDC5L CDH13 CDK2 CDK2AP1 CDK4 CDYL2 CEBPA CEBPG CELSR2 CENPN CEP89 CEPT1 CFAP251 CFAP276 CHD3 CHDH CHI3L2 CHIA CHRNB1 CHST8 CIMAP3 CKAP4 CLCC1 CLDN7 CLEC10A CLIP1 CMAS CMC2 CMIP CMKLR1 CNKSR3 CNPY2 CNPY3 CNTROB COL4A3 COL4A4 COPB1 COQ10A CORO1C COTL1 COXFA4L2 CRIP3 CRY1 CRYGS CS CSF1 CTC1 CTDNEP1 CTDSP2 CUL3 CUL7 CUL9 CUZD1 CYB561D1 CYB5D1 CYP27B1 CYP2R1 DAW1 DCAF1 DCD DCLRE1A DCP1A DCPH1 DCTN2 DDIT3 DDX20 DDX4 DDX55 DENND2D DENR DERL2 DGKA DGKG DHX29 DHX33 DHX37 DIABLO DLG4 DLK2 DMBT1 DMP1 DNAAF1 DNAH1 DNAH10 DNAH2 DNAJB11 DNAJC14 DNPH1 DOCK10 DOCK3 DPY19L3 DRAM2 DRC5 DSPP DTX3 DUSP7 DVL2 DYNLRB2 EEF1AKMT3 EEIG2 EFNB3 EHHADH EIF2B1 EIF4A1 EIF4A2 EIF5A ELAPOR1 ELP5 EPRS1 EPS8L3 ERBB3 ESM1 ESR1 ESYT1 ETV5 FAAP24 FAM124B FAM13A FAM187B FAM24A FAM24B FAM91A1 FAR1 FBXO32 FBXO39 FBXO5 FER1L6 FETUB FGF11 FGFR2 FHIP2A FICD FNDC7 FST FXR2 FXYD1 FXYD3 FXYD5 FXYD7 GABARAP GAN GARRE1 GCSH GDF11 GLI1 GLS2 GLT8D1 GLYCTK GNAI3 GNAT2 GNL3 GNMT GOLT1B GPAM GPATCH1 GPATCH2 GPI GPR61 GPR62 GPRIN3 GPS2 GPSM2 GPX8 GRAMD1A GRK5 GRM2 GSTM1 GSTM2 GSTM3 GSTM4 GSTM5 GTF2H3 GTPBP2 GUCA1A GUCA1B GUCY2D GYS2 GZMA GZMK HABP2 HCAR1 HCAR2 HCAR3 HENMT1 HERC3 HERC5 HERC6 HES7 HIP1R HLX HNF1A HPD HPN HRG HSBP1 HSD17B11 HSD17B13 HSD17B2 HSD17B6 HSDL1 HSP90AB1 HSPB3 HTRA1 IAPP IARS2 IBSP IGF2BP2 IKZF4 IKZF5 IL17RB IL23A IL31 IL31RA IL6ST INHBC INHBE INKA2 INPP5F INSC IPCEF1 IQCF1 IQCF2 IQCF3 IQCF5 IQCF6 IRS1 ISCU ITGA1 ITGA2 ITGA7 ITIH1 ITIH3 ITIH4 KCNA10 KCNA2 KCNA3 KCNAB3 KCNC4 KCND3 KCNG4 KCNJ8 KCTD11 KCTD15 KDM2B KDM6B KIAA0753 KIF5A KLC4 KLHDC3 KLHL38 KLHL8 KMT5A KNG1 KNTC1 KRABD2 LACRT LAMTOR5 LDHB LGI4 LIPH LPP LRATD2 LRIF1 LRP1 LRP3 LRRC43 LRRC73 LSM14A LSR LYPLAL1 MAD2L1BP MAF MANF MAP3K13 MARK1 MASP1 MBD6 MBTPS1 MCIDAS MCMBP MEA1 MEAK7 MED20 MED31 MEPE METTL1 MFF MFSD6L MIP MIS12 MLXIP MLYCD MMP19 MMRN1 MOCS2 MORN3 MPDU1 MPHOSPH6 MPHOSPH9 MRPL14 MRPL2 MRPS10 MRPS18A MTERF2 MTREX MTRF1L MTRFR MTSS1 MUCL1 MUSTN1 MYBPHL MYCT1 MYH10 MYL6 MYL6B MYO1A NAA38 NAB2 NABP2 NACA NAP1L5 NBPF4 NBPF6 NCOR2 NDEL1 NDUFB9 NDUFS4 NECAB2 NEK4 NEMP1 NEURL4 NEUROD4 NFKBIE NHLRC2 NISCH NLGN2 NLRP1 NOPCHAP1 NRAP NSMCE2 NSMCE4A NT5DC2 NTN1 NUAK1 NUDT19 NUDT9 NUP88 NXPH4 NYAP2 OASL ODF4 OGFOD2 OPRM1 OR10A7 OR10P1 OR2AP1 OR6C1 OR6C2 OR6C3 OR6C4 OR6C6 OR6C65 OR6C68 OR6C70 OR6C74 OR6C75 OR6C76 OR9K2 ORAI1 ORMDL2 OS9 OSGIN1 OVGP1 P2RX4 P2RX7 PA2G4 PAN2 PARP3 PBRM1 PCBP4 PDCD2L PDCD5 PDE1B PDE3A PDE3B PELO PEPD PER1 PEX39 PEX6 PFAS PHF23 PHF7 PIGY PIK3C2G PIK3R5 PIK3R6 PIMREG PIP4K2C PITPNM2 PITPNM3 PKD2 PLCG2 PLCZ1 PLEKHA1 PLEKHA5 PLEKHS1 PLPP1 PLPP4 PMEL POC1A POLH POLR1C POLR2A POLR3B POU5F1B PPM1K PPM1M PPP1R1A PPP2R5D PRDM4 PRDX3 PRIM1 PRKCD PROK1 PRPF38B PRPH2 PSMA1 PSMA5 PSMD9 PSRC1 PSTK PTCRA PTGES3 PTH PTK7 PWP1 PYM1 PYROXD1 PYURF R3HDM2 RAB3GAP2 RAB5B RAD54L2 RANGRF RAP1A RBM15 RBMS2 RDH16 RDH5 RECQL RFC4 RFLNA RFT1 RFX4 RGS10 RGS17 RGS9BP RHBDD1 RHOF RHPN2 RIC8B RILPL1 RILPL2 RMND1 RNASEK RNF139 RNF222 RNF34 RNF41 RPAIN RPL26 RPL29 RPL39L RPL41 RPL7L1 RPS26 RRAS2 RRP15 RRP36 RRP9 RSPH9 RSRC2 RTP1 RTP2 RTP4 RUNX2 SARNP SART3 SAT2 SBNO1 SCAF8 SCARB1 SCGB2B2 SCN1B SDR42E1 SDR9C7 SEC23IP SELENOK SELPLG SEMA3G SENP2 SENP3 SETD1B SFMBT1 SHBG SHMT2 SLC13A5 SLC16A11 SLC16A13 SLC16A4 SLC19A3 SLC22A7 SLC25A24 SLC25A35 SLC29A1 SLC2A4 SLC30A10 SLC35B2 SLC35G6 SLC38A8 SLC38A9 SLC39A5 SLC41A2 SLC6A17 SLC7A10 SLC7A9 SLCO1A2 SLCO1B1 SLCO1B3 SLCO1C1 SMARCC2 SNCA SNRNP35 SNX18 SORT1 SOX15 SOX6 SPARCL1 SPATA17 SPATS1 SPCS1 SPDYE4 SPEM1 SPEM2 SPHKAP SPP1 SPPL3 SPRYD4 SPX SQLE SRF SST ST6GAL1 ST8SIA1 STAB1 STAC3 STAT2 STAT6 STIMATE STRIP1 STXBP3 SUOX SUPT3H SYNE1 SYPL2 TAC3 TACC2 TAF13 TAF1C TAF8 TATDN1 TBCC TBCCD1 TCF7L2 TCP11L2 TCTN2 TDRD1 TDRD12 TEAD1 TECTB TEKT1 TESPA1 TEX264 TGFB2 TIAL1 TIAM2 TIGD2 TIMELESS TJAP1 TKT TLR9 TM4SF20 TMED2 TMEM102 TMEM107 TMEM119 TMEM120B TMEM132B TMEM151B TMEM167B TMEM256 TMEM263 TMEM41A TMEM63B TMEM65 TMEM88 TMEM95 TMIGD3 TMT1B TNFSF12 TNFSF13 TNK1 TNNC1 TP53 TRA2B TRAPPC1 TRERF1 TRIB1 TRUB1 TSFM TSPAN31 TTBK1 TWF2 TXNDC17 TYW2 UBA2 UBC UBL4B UBR2 UQCC5 USF2 USP49 VAMP2 VEGFA VIP VPS33A VPS37B VTI1A VWA2 WASHC4 WASHC5 WDR11 WDR47 WDR77 WDR82 WDR88 WFDC1 WRAP53 WSCD1 WSCD2 WTIP XAF1 XPO5 YBX2 YIPF3 ZBTB2 ZBTB39 ZBTB4 ZC3H10 ZCCHC8 ZDHHC6 ZNF181 ZNF30 ZNF302 ZNF318 ZNF507 ZNF572 ZNF599 ZNF664 ZNF792

Column: mmc2.xlsx-S22-Supplementary_Table_S22_Polygenic_Priority_Score_PoPS_for_European-ancestry_adiponectin-associated_variants
Caption: participant characteristics, genotype and phenotype information, quality control, and imputation can be found in **Table S1**  Tables S1–S42
Genes (686): AACS AADAC AADACL2 AARS2 ABCB9 ABCC10 ABCC9 ABCG2 ABHD14A ABHD14B ABLIM1 ACADVL ACAP1 ACKR5 ACSL5 ACTR8 ACY1 ADAD2 ADIPOQ ADRB1 AEBP2 AFAP1L2 AFF1 AGAP2 AGFG1 AGTR1 AHSG AIPL1 ALAS1 ALOX12 ALOX12B ALOX15B ALOXE3 ANAPC5 ANKRD27 ANKRD52 ANKUB1 ANXA13 APOF ARHGAP9 ARHGEF15 ARHGEF25 ARL15 ARL6IP4 ASGR1 ASGR2 ATMIN ATP1B2 ATP23 ATP2C2 ATP5F1B ATP6V0A2 ATRNL1 AURKB AVIL B3GNT4 B4GALNT1 BACC1 BAP1 BAZ2A BCL6 BCL6B BCL7A BCO1 BICRAL BLOC1S1 BMAL1 BORCS6 BPNT1 BRI3BP BTBD10 BYSL C11orf58 C12orf43 C16orf46 C1QBP C1orf115 C4orf36 C6orf132 CACNA1D CACNA2D3 CALCA CALCB CAMKK2 CAPN11 CAPZA3 CASP7 CCDC186 CCDC42 CCDC62 CCDC92 CCL20 CCND3 CCNO CCSER1 CD22 CD63 CD68 CDC20B CDC5L CDH13 CDK2 CDK2AP1 CDK4 CDYL2 CEBPA CEBPG CENPN CEP89 CFAP251 CHD3 CHDH CHRNB1 CHST8 CLDN7 CLEC10A CLIP1 CLRN1 CMAS CMC2 CMIP CNPY2 CNPY3 CNTROB COL4A3 COL4A4 COMMD2 COPB1 COQ10A COTL1 COXFA4L2 CP CPA3 CPB1 CRIP3 CRYGS CS CTC1 CTDNEP1 CTDSP2 CUL3 CUL7 CUL9 CYB5D1 CYP27B1 CYP2R1 DAW1 DCAF1 DCLRE1A DCTN2 DDIT3 DDX4 DDX55 DENR DERL2 DGKA DGKG DHX29 DHX33 DHX37 DIABLO DLG4 DLK2 DMP1 DNAAF1 DNAH1 DNAH10 DNAH2 DNAJB11 DNAJC14 DNPH1 DOCK10 DOCK3 DPY19L3 DRC5 DSPP DTX3 DUSP7 DVL2 DYNLRB2 EEF1AKMT3 EFNB3 EHHADH EIF2A EIF2B1 EIF4A1 EIF4A2 EIF5A ELP5 EPRS1 ERBB3 ERICH6 ESM1 ESYT1 ETV5 FAAP24 FAM124B FAM13A FAM187B FAM91A1 FAR1 FBXO32 FBXO39 FER1L6 FETUB FGF11 FHIP2A FST FXR2 FXYD1 FXYD3 FXYD5 FXYD7 GABARAP GAN GARRE1 GCSH GDF11 GLI1 GLS2 GLT8D1 GLYCTK GNL3 GNMT GOLT1B GPAM GPATCH1 GPATCH2 GPI GPR171 GPR62 GPR87 GPRIN3 GPS2 GPX8 GRAMD1A GRM2 GTF2H3 GTPBP2 GUCA1A GUCA1B GUCY2D GYG1 GYS2 GZMA GZMK HABP2 HAMP HCAR1 HCAR2 HCAR3 HERC3 HERC5 HERC6 HES7 HIP1R HLTF HLX HNF1A HPD HPN HPS3 HRG HSBP1 HSD17B11 HSD17B13 HSD17B2 HSD17B6 HSDL1 HSP90AB1 HSPB3 IAPP IARS2 IBSP IGF2BP2 IGSF10 IKZF4 IL17RB IL23A IL31 IL31RA IL6ST INHBC INHBE INSC IQCF1 IQCF2 IQCF3 IQCF5 IQCF6 IRS1 ITGA1 ITGA2 ITGA7 ITIH1 ITIH3 ITIH4 KCNAB3 KCNG4 KCNJ8 KCTD11 KCTD15 KDM2B KDM6B KIAA0753 KIF5A KLC4 KLHDC3 KLHL38 KLHL8 KMT5A KNG1 KNTC1 KRABD2 LDHB LGI4 LIPH LPP LRATD2 LRP1 LRP3 LRRC43 LRRC73 LSM14A LSR LYPLAL1 MAD2L1BP MAF MAG MANF MAP3K13 MARCHF9 MARK1 MARS1 MASP1 MBD6 MBNL1 MBTPS1 MCIDAS MEA1 MEAK7 MED12L MED20 MED31 MEPE METTL1 MFF MFSD6L MINDY4B MIP MIS12 MLXIP MLYCD MMP19 MMRN1 MOCS2 MORN3 MPDU1 MPHOSPH6 MPHOSPH9 MRPL14 MRPL2 MRPS10 MRPS18A MTARC1 MTARC2 MTREX MTRFR MTSS1 MUCL1 MUSTN1 MYH10 MYL6 MYL6B MYO1A NAA38 NAB2 NABP2 NACA NAP1L5 NCOR2 NDEL1 NDUFB9 NDUFS4 NECAB2 NEK4 NEMP1 NEURL4 NEUROD4 NFKBIE NHLRC2 NISCH NLGN2 NLRP1 NRAP NSMCE2 NT5DC2 NTN1 NUDT19 NUDT9 NUP88 NXPH4 NYAP2 OASL ODF4 OGFOD2 OR10A7 OR10P1 OR2AP1 OR6C1 OR6C2 OR6C3 OR6C4 OR6C6 OR6C65 OR6C68 OR6C70 OR6C74 OR6C75 OR6C76 OR9K2 ORMDL2 OS9 OSGIN1 P2RX4 P2RX7 P2RY12 P2RY13 P2RY14 PA2G4 PAN2 PARP3 PBRM1 PCBP4 PDCD2L PDCD5 PDE3A PDE3B PELO PEPD PER1 PEX39 PEX6 PFAS PFN2 PHF23 PHF7 PIGY PIK3C2G PIK3R5 PIMREG PIP4K2C PITPNM2 PITPNM3 PKD2 PLCG2 PLCZ1 PLEKHA5 PLEKHS1 PLPP1 PMEL POC1A POLH POLR1C POLR2A POU5F1B PPM1K PPM1M PPP2R5D PRIM1 PRKCD PRPH2 PSMA1 PSMD9 PTCRA PTGES3 PTH PTK7 PYM1 PYROXD1 PYURF R3HDM2 RAB3GAP2 RAB5B RAD54L2 RANGRF RBMS2 RDH16 RDH5 RECQL RFC4 RFT1 RGS9BP RHBDD1 RHOF RHPN2 RILPL1 RILPL2 RNASEK RNF13 RNF139 RNF222 RNF34 RNF41 RPAIN RPL26 RPL29 RPL39L RPL41 RPL7L1 RPS26 RRAS2 RRP15 RRP36 RRP9 RSPH9 RSRC2 RTP1 RTP2 RTP4 RUNX2 SARNP SAT2 SBNO1 SCARB1 SCGB2B2 SCN1B SDR42E1 SDR9C7 SELENOK SELENOT SEMA3G SENP2 SENP3 SERP1 SETD1B SFMBT1 SHBG SHMT2 SIAH2 SLC13A5 SLC16A11 SLC16A13 SLC19A3 SLC22A7 SLC25A35 SLC29A1 SLC2A4 SLC30A10 SLC35B2 SLC35G6 SLC38A8 SLC38A9 SLC39A5 SLC7A10 SLC7A9 SLCO1A2 SLCO1B1 SLCO1B3 SLCO1B3-SLCO1B7 SLCO1C1 SMARCC2 SNCA SNRNP35 SNX18 SOX15 SOX6 SPARCL1 SPATA17 SPATS1 SPCS1 SPDYE4 SPEM1 SPEM2 SPHKAP SPP1 SPPL3 SPRYD4 SPX SQLE SRF SST ST6GAL1 ST8SIA1 STAB1 STAC3 STAT2 STAT6 STIMATE STX8 SUCNR1 SUOX SUPT3H TAC3 TAF1C TAF8 TATDN1 TBCC TBCCD1 TCF7L2 TCTN2 TDRD1 TDRD12 TEAD1 TECTB TEKT1 TESPA1 TEX264 TGFB2 TIGD2 TIMELESS TJAP1 TKT TLR9 TM4SF1 TM4SF18 TM4SF20 TM4SF4 TMED2 TMEM102 TMEM107 TMEM120B TMEM132B TMEM151B TMEM256 TMEM41A TMEM63B TMEM65 TMEM88 TMEM95 TMT1B TNFSF12 TNFSF13 TNK1 TNNC1 TP53 TRA2B TRAPPC1 TRERF1 TRIB1 TRUB1 TSC22D2 TSFM TSPAN31 TTBK1 TWF2 TXNDC17 TYW2 UBA2 UBC UBR2 UQCC5 USF2 USP49 VAMP2 VEGFA VPS33A VPS37B VTI1A VWA2 WASHC5 WDR82 WDR88 WFDC1 WRAP53 WSCD1 WTIP WWTR1 XAF1 XPO5 YBX2 YIPF3 ZBTB39 ZBTB4 ZC3H10 ZCCHC8 ZDHHC6 ZNF181 ZNF30 ZNF302 ZNF318 ZNF507 ZNF572 ZNF599 ZNF664 ZNF792

Column: mmc2.xlsx-S22-Unnamed_1
Caption: participant characteristics, genotype and phenotype information, quality control, and imputation can be found in **Table S1**  Tables S1–S42
Genes (689): AACS AADAC AADACL2 AARS2 ABCB9 ABCC10 ABCC9 ABCG2 ABHD14A ABHD14B ABLIM1 ACADVL ACAP1 ACKR5 ACSL5 ACTR8 ACY1 ADAD2 ADIPOQ ADRB1 AEBP2 AFAP1L2 AFF1 AGAP2 AGFG1 AGTR1 AHSG AIPL1 ALAS1 ALOX12 ALOX12B ALOX15B ALOXE3 ANAPC5 ANKRD27 ANKRD52 ANKUB1 ANXA13 APOF ARHGAP9 ARHGEF15 ARHGEF25 ARL15 ARL6IP4 ASGR1 ASGR2 ATMIN ATP1B2 ATP23 ATP2C2 ATP5F1B ATP6V0A2 ATRNL1 AURKB AVIL B3GNT4 B4GALNT1 BACC1 BAP1 BAZ2A BCL6 BCL6B BCL7A BCO1 BICRAL BLOC1S1 BMAL1 BORCS6 BPNT1 BRI3BP BTBD10 BYSL C11orf58 C12orf43 C16orf46 C17orf100 C1QBP C1orf115 C4orf36 C6orf132 CACNA1D CACNA2D3 CALCA CALCB CAMKK2 CAPN11 CAPZA3 CASP7 CCDC186 CCDC42 CCDC62 CCDC92 CCL20 CCND3 CCNO CCSER1 CD22 CD63 CD68 CDC20B CDC5L CDH13 CDK2 CDK2AP1 CDK4 CDYL2 CEBPA CEBPG CENPN CEP89 CFAP251 CHD3 CHDH CHRNB1 CHST8 CLDN7 CLEC10A CLIP1 CLRN1 CMAS CMC2 CMIP CNPY2 CNPY3 CNTROB COL4A3 COL4A4 COMMD2 COPB1 COQ10A COTL1 COXFA4L2 CP CPA3 CPB1 CRIP3 CRYGS CS CTC1 CTDNEP1 CTDSP2 CUL3 CUL7 CUL9 CYB5D1 CYP27B1 CYP2R1 DAW1 DCAF1 DCLRE1A DCP1A DCTN2 DDIT3 DDX4 DDX55 DENR DERL2 DGKA DGKG DHX29 DHX33 DHX37 DIABLO DLG4 DLK2 DMP1 DNAAF1 DNAH1 DNAH10 DNAH2 DNAJB11 DNAJC14 DNPH1 DOCK10 DOCK3 DPY19L3 DRC5 DSPP DTX3 DUSP7 DVL2 DYNLRB2 EEF1AKMT3 EFNB3 EHHADH EIF2A EIF2B1 EIF4A1 EIF4A2 EIF5A ELP5 EPRS1 ERBB3 ERICH6 ESM1 ESYT1 ETV5 FAAP24 FAM124B FAM13A FAM187B FAM91A1 FAR1 FBXO32 FBXO39 FER1L6 FETUB FGF11 FHIP2A FST FXR2 FXYD1 FXYD3 FXYD5 FXYD7 GABARAP GAN GARRE1 GCSH GDF11 GLI1 GLS2 GLT8D1 GLYCTK GNL3 GNMT GOLT1B GPAM GPATCH1 GPATCH2 GPI GPR171 GPR62 GPR87 GPRIN3 GPS2 GPX8 GRAMD1A GRM2 GTF2H3 GTPBP2 GUCA1A GUCA1B GUCY2D GYG1 GYS2 GZMA GZMK HABP2 HAMP HCAR1 HCAR2 HCAR3 HERC3 HERC5 HERC6 HES7 HIP1R HLTF HLX HNF1A HPD HPN HPS3 HRG HSBP1 HSD17B11 HSD17B13 HSD17B2 HSD17B6 HSDL1 HSP90AB1 HSPB3 IAPP IARS2 IBSP IGF2BP2 IGSF10 IKZF4 IL17RB IL23A IL31 IL31RA IL6ST INHBC INHBE INSC IQCF1 IQCF2 IQCF3 IQCF5 IQCF6 IRS1 ITGA1 ITGA2 ITGA7 ITIH1 ITIH3 ITIH4 KCNAB3 KCNG4 KCNJ8 KCTD11 KCTD15 KDM2B KDM6B KIAA0753 KIF5A KLC4 KLHDC3 KLHL38 KLHL8 KMT5A KNG1 KNTC1 KRABD2 LDHB LGI4 LIPH LPP LRATD2 LRP1 LRP3 LRRC43 LRRC73 LSM14A LSR LYPLAL1 MAD2L1BP MAF MAG MANF MAP3K13 MARK1 MASP1 MBD6 MBNL1 MBTPS1 MCIDAS MEA1 MEAK7 MED12L MED20 MED31 MEPE METTL1 MFF MFSD6L MINDY4B MIP MIS12 MLXIP MLYCD MMP19 MMRN1 MOCS2 MORN3 MPDU1 MPHOSPH6 MPHOSPH9 MRPL14 MRPL2 MRPS10 MRPS18A MTARC1 MTARC2 MTREX MTRFR MTSS1 MUCL1 MUSTN1 MYH10 MYL6 MYL6B MYO1A NAA38 NAB2 NABP2 NACA NAP1L5 NCOR2 NDEL1 NDUFB9 NDUFS4 NECAB2 NEK4 NEMP1 NEURL4 NEUROD4 NFKBIE NHLRC2 NISCH NLGN2 NLRP1 NRAP NSMCE2 NT5DC2 NTN1 NUDT19 NUDT9 NUP88 NXPH4 NYAP2 OASL ODF4 OGFOD2 OR10A7 OR10P1 OR2AP1 OR6C1 OR6C2 OR6C3 OR6C4 OR6C6 OR6C65 OR6C68 OR6C70 OR6C74 OR6C75 OR6C76 OR9K2 ORAI1 ORMDL2 OS9 OSGIN1 P2RX4 P2RX7 P2RY12 P2RY13 P2RY14 PA2G4 PAN2 PARP3 PBRM1 PCBP4 PDCD2L PDCD5 PDE3A PDE3B PELO PEPD PER1 PEX39 PEX6 PFAS PFN2 PHF23 PHF7 PIGY PIK3C2G PIK3R5 PIK3R6 PIMREG PIP4K2C PITPNM2 PITPNM3 PKD2 PLCG2 PLCZ1 PLEKHA5 PLEKHS1 PLPP1 PMEL POC1A POLH POLR1C POLR2A POU5F1B PPM1K PPM1M PPP2R5D PRIM1 PRKCD PRPH2 PSMA1 PSMD9 PTCRA PTGES3 PTH PTK7 PYM1 PYROXD1 PYURF R3HDM2 RAB3GAP2 RAB5B RAD54L2 RANGRF RBM15B RBMS2 RDH16 RDH5 RECQL RFC4 RFLNA RFT1 RGS9BP RHBDD1 RHOF RHPN2 RILPL1 RILPL2 RNASEK RNF13 RNF139 RNF222 RNF34 RNF41 RPAIN RPL26 RPL29 RPL39L RPL41 RPL7L1 RPS26 RRAS2 RRP15 RRP36 RRP9 RSPH9 RSRC2 RTP1 RTP2 RTP4 RUNX2 SARNP SAT2 SBNO1 SCARB1 SCGB2B2 SCN1B SDR42E1 SDR9C7 SELENOK SELENOT SEMA3G SENP2 SENP3 SERP1 SETD1B SFMBT1 SHBG SHMT2 SIAH2 SLC13A5 SLC16A11 SLC16A13 SLC19A3 SLC22A7 SLC25A35 SLC29A1 SLC2A4 SLC30A10 SLC35B2 SLC35G6 SLC38A8 SLC38A9 SLC39A5 SLC7A10 SLC7A9 SLCO1A2 SLCO1B1 SLCO1B3 SLCO1C1 SMARCC2 SNCA SNRNP35 SNX18 SOX15 SOX6 SPARCL1 SPATA17 SPATS1 SPCS1 SPDYE4 SPEM1 SPEM2 SPHKAP SPP1 SPPL3 SPRYD4 SPX SQLE SRF SST ST6GAL1 ST8SIA1 STAB1 STAC3 STAT2 STAT6 STIMATE STX8 SUCNR1 SUOX SUPT3H TAC3 TAF1C TAF8 TATDN1 TBCC TBCCD1 TCF7L2 TCTN2 TDRD1 TDRD12 TEAD1 TECTB TEKT1 TESPA1 TEX264 TGFB2 TIGD2 TIMELESS TJAP1 TKT TLR9 TM4SF1 TM4SF18 TM4SF20 TM4SF4 TMED2 TMEM102 TMEM107 TMEM120B TMEM132B TMEM151B TMEM256 TMEM41A TMEM63B TMEM65 TMEM88 TMEM95 TMT1B TNFSF12 TNFSF13 TNK1 TNNC1 TP53 TRA2B TRAPPC1 TRERF1 TRIB1 TRUB1 TSC22D2 TSFM TSPAN31 TTBK1 TWF2 TXNDC17 TYW2 UBA2 UBC UBR2 UQCC5 USF2 USP49 VAMP2 VEGFA VPS33A VPS37B VTI1A VWA2 WASHC5 WDR82 WDR88 WFDC1 WRAP53 WSCD1 WTIP WWTR1 XAF1 XPO5 YBX2 YIPF3 ZBTB39 ZBTB4 ZC3H10 ZCCHC8 ZDHHC6 ZNF181 ZNF30 ZNF302 ZNF318 ZNF507 ZNF572 ZNF599 ZNF664 ZNF792

Column: mmc2.xlsx-S23-Supplementary_Table_S23_Downstreamer_co-regulation_Z_scores_for_Cross-ancestry_adiponectin-associated_variants
Caption: participant characteristics, genotype and phenotype information, quality control, and imputation can be found in **Table S1**  Tables S1–S42
Genes (303): ABCB9 ABCC10 ABLIM1 ACADVL ACAP1 ACKR5 ADIPOQ ADRB1 AFAP1L2 AHCYL1 AHSG ALAS1 ALOX12 ALX3 AMIGO1 AMPD2 ANKRD52 APOF ARL15 ARL6IP4 ASGR1 ASGR2 ATMIN ATP1B2 ATP5F1B ATP6V0A2 ATXN7L2 B3GNT4 BACC1 BAP1 BAZ2A BCL6B BCO1 C16orf46 CALCA CALCB CAPN11 CASP7 CCDC186 CCDC62 CCDC92 CD68 CDH13 CEBPA CEBPG CENPN CEP89 CHRNB1 CHST8 CKAP4 CLDN7 CLEC10A CLIP1 CMC2 CMIP CNPY2 COPB1 COQ10A CRIP3 CRY1 CRYGS CS CSF1 CTDNEP1 CYB561D1 CYP2R1 DCLRE1A DDX55 DENR DGKG DIABLO DLG4 DLK2 DNAH1 DNAH10 DNAH2 DNAJB11 DRC5 DVL2 EFNB3 EIF2B1 EIF4A1 EIF4A2 EIF5A ELP5 EPRS1 EPS8L3 ERBB3 ESYT1 FAAP24 FAM13A FBXO39 FBXO5 FETUB FGF11 FGFR2 FXR2 GABARAP GAN GCSH GLS2 GLT8D1 GLYCTK GNAI3 GNAT2 GNL3 GPATCH1 GPR61 GPRIN3 GPS2 GSTM1 GSTM2 GSTM3 GSTM4 GSTM5 GTF2H3 GTPBP2 HABP2 HCAR1 HCAR2 HCAR3 HERC3 HERC5 HERC6 HIP1R HRG HSD17B6 HSP90AB1 HSPB3 IL23A INSC IRS1 ITIH1 ITIH3 ITIH4 KCNC4 KCTD11 KCTD15 KNG1 KNTC1 LAMTOR5 LRP3 LRRC43 LRRC73 LYPLAL1 MAD2L1BP MASP1 MIP MPDU1 MPHOSPH6 MPHOSPH9 MRPL14 MRPS18A MTERF2 MTRF1L MUSTN1 MYCT1 MYL6 MYL6B MYO1A NABP2 NACA NAP1L5 NCOR2 NDUFS4 NEK4 NEURL4 NFKBIE NHLRC2 NISCH NLGN2 NRAP NSMCE2 NT5DC2 OGFOD2 PA2G4 PAN2 PBRM1 PDE3A PDE3B PEPD PHF23 PHF7 PIGY PITPNM2 PLCG2 PLEKHS1 PLSCR3 POLH POLR1C POLR2A POLR3B PPM1M PRIM1 PRKCD PSMA1 PTGES3 PYURF RBM15 RBMS2 RDH16 RFC4 RFT1 RFX4 RGS17 RHPN2 RIC8B RILPL1 RNASEK RNF41 RPL39L RPL41 RRAS2 RSPH9 RSRC2 RTP1 RTP4 SAT2 SDR42E1 SDR9C7 SEMA3G SENP3 SFMBT1 SHBG SLC16A11 SLC16A13 SLC16A4 SLC22A7 SLC29A1 SLC2A4 SLC30A10 SLC35B2 SLC35G6 SLC39A5 SLC6A17 SLC7A10 SLCO1B3 SLCO1B3-SLCO1B7 SLCO1C1 SMARCC2 SOX15 SPCS1 SPEM1 SPEM2 SPRYD4 SQLE ST6GAL1 STAB1 STAT2 STIMATE STIMATE-MUSTN1 STRIP1 SYNE1 SYPL2 TAC3 TBCCD1 TCP11L2 TCTN2 TDRD1 TEKT1 TIGD2 TIMELESS TJAP1 TKT TLR9 TMED2 TMEM102 TMEM151B TMEM256 TMEM263 TMEM63B TMEM95 TNFSF12 TNFSF12-TNFSF13 TNFSF13 TNK1 TNNC1 TP53 TRIB1 TWF2 UBL4B UQCC5 VEGFA VIP VPS33A VPS37B VWA2 WASHC5 WDR11 WDR82 WDR88 WRAP53 XAF1 XPO5 YBX2 YIPF3 ZBTB39 ZBTB4 ZC3H10 ZCCHC8 ZNF318 ZNF572 ZNF664

Column: mmc2.xlsx-S23-Unnamed_1
Caption: participant characteristics, genotype and phenotype information, quality control, and imputation can be found in **Table S1**  Tables S1–S42
Genes (302): ABCB9 ABCC10 ABLIM1 ACADVL ACAP1 ACKR5 ADIPOQ ADRB1 AFAP1L2 AHCYL1 AHSG ALAS1 ALOX12 ALX3 AMIGO1 AMPD2 ANKRD52 APOF ARL15 ARL6IP4 ASGR1 ASGR2 ATMIN ATP1B2 ATP5F1B ATP6V0A2 ATXN7L2 B3GNT4 BACC1 BAP1 BAZ2A BCL6B BCO1 C16orf46 CALCA CALCB CAPN11 CASP7 CCDC186 CCDC62 CCDC92 CD68 CDH13 CEBPA CEBPG CENPN CEP89 CHRNB1 CHST8 CKAP4 CLDN7 CLEC10A CLIP1 CMC2 CMIP CNPY2 COPB1 COQ10A CRIP3 CRY1 CRYGS CS CSF1 CTDNEP1 CYB561D1 CYP2R1 DCLRE1A DDX55 DENR DGKG DIABLO DLG4 DLK2 DNAH1 DNAH10 DNAH2 DNAJB11 DRC5 DVL2 EFNB3 EIF2B1 EIF4A1 EIF4A2 EIF5A ELP5 EPRS1 EPS8L3 ERBB3 ESYT1 FAAP24 FAM13A FBXO39 FBXO5 FETUB FGF11 FGFR2 FXR2 GABARAP GAN GCSH GLS2 GLT8D1 GLYCTK GNAI3 GNAT2 GNL3 GPATCH1 GPR61 GPRIN3 GPS2 GSTM1 GSTM2 GSTM3 GSTM4 GSTM5 GTF2H3 GTPBP2 HABP2 HCAR1 HCAR2 HCAR3 HERC3 HERC5 HERC6 HIP1R HRG HSD17B6 HSP90AB1 HSPB3 IL23A INSC IRS1 ITIH1 ITIH3 ITIH4 KCNC4 KCTD11 KCTD15 KNG1 KNTC1 LAMTOR5 LRP3 LRRC43 LRRC73 LYPLAL1 MAD2L1BP MASP1 MIP MPDU1 MPHOSPH6 MPHOSPH9 MRPL14 MRPS18A MTERF2 MTRF1L MUSTN1 MYCT1 MYL6 MYL6B MYO1A NABP2 NACA NAP1L5 NCOR2 NDUFS4 NEK4 NEURL4 NFKBIE NHLRC2 NISCH NLGN2 NRAP NSMCE2 NT5DC2 OGFOD2 PA2G4 PAN2 PBRM1 PDE3A PDE3B PEPD PHF23 PHF7 PIGY PITPNM2 PLCG2 PLEKHS1 POLH POLR1C POLR2A POLR3B PPM1M PRIM1 PRKCD PSMA1 PTGES3 PYURF RBM15 RBMS2 RDH16 RFC4 RFLNA RFT1 RFX4 RGS17 RHPN2 RIC8B RILPL1 RNASEK RNF41 RPL39L RPL41 RRAS2 RSPH9 RSRC2 RTP1 RTP4 SAT2 SDR42E1 SDR9C7 SEMA3G SENP3 SFMBT1 SHBG SLC16A11 SLC16A13 SLC16A4 SLC22A7 SLC29A1 SLC2A4 SLC30A10 SLC35B2 SLC35G6 SLC39A5 SLC6A17 SLC7A10 SLCO1B3 SLCO1C1 SMARCC2 SOX15 SPCS1 SPEM1 SPEM2 SPRYD4 SQLE ST6GAL1 STAB1 STAT2 STIMATE STIMATE-MUSTN1 STRIP1 SYNE1 SYPL2 TAC3 TBCCD1 TCP11L2 TCTN2 TDRD1 TEKT1 TIGD2 TIMELESS TJAP1 TKT TLR9 TMED2 TMEM102 TMEM151B TMEM256 TMEM263 TMEM63B TMEM95 TNFSF12 TNFSF12-TNFSF13 TNFSF13 TNK1 TNNC1 TP53 TRIB1 TWF2 UBL4B UQCC5 VEGFA VIP VPS33A VPS37B VWA2 WASHC5 WDR11 WDR82 WDR88 WRAP53 XAF1 XPO5 YBX2 YIPF3 ZBTB39 ZBTB4 ZC3H10 ZCCHC8 ZNF318 ZNF572 ZNF664
